Paper: PMC10343069 (part 1 of 2)
Gene lists read by software from the paper's tables and supplementary files (Rummagene). Names were converted to human gene symbols, whatever the organism studied; row order is not kept.

Column: pgen.1010508.s018.docx-3-Gene
Caption: Submitted filename: Reviewer-response-multimorbidity-GWAS.docx  Click here for additional data file
Genes (15): C12orf43, HNF1A, TTLL6, CDKN2B, TCF4, GIP, CDKN2A, ATP5MC1, TMEM106B, UBE2Z, SNF8, OASL, IGF2BP1, SPPL3, NEGR1

Column: pgen.1010508.s009.xlsx-Sheet1-Unnamed_1
Caption: very closely to our discovery GWAS (see results section in S1 Appendix, S4 and **S9**)  A list of prioritized genes by functional mapping in the multivariate GWAS of psycho-cardiometabolic multimorbidity (version without UK Biobank).(XLSX)  Click here for additional data file
Genes (1154): MINDY1, ADGRE1, PDE4A, MSRB2, PSMA4, SLC22A17, ATP5PO, FBXL15, IFT38, ZDHHC1, DDIT4, EFNA4-EFNA3, MSL2, GCM2, RAB20, RAB11A, AMPD2, PLCG1, LBR, SHE, BEST1, CALHM3, CASP5, CHAF1B, YWHAQ, YIPF2, IL11RA, SGCE, RUNX1, MAP3K8, IL6R, SVIL, ANKRD34C, TSPAN13, NOP58, FRMPD3, UBAP2L, FAM177B, SUMO1, CIB2, CD7, GUCY1A1, PATJ, LSM6, TTC7A, KLF6, EMP3, HECTD4, GPSM2, SH2D7, LDB1, CKS1B, STXBP3, KLHL9, ELAPOR1, CPSF7, S100A13, ELMOD2, FUZ, DDT, FRAT1, KRT86, CALHM6, EDC4, ARMC8, RALGDS, INO80D, RAB3GAP2, SLC68A1, BCL11A, CTNNA1, SH3GLB1, ADTRP, IFNGR2, CEBPE, SURF1, KAZALD1, LTBP3, NUAK1, OTOF, MRPS6, ARHGEF40, PIGB, RBM47, TCL1A, SIRPG, BRAP, CRYBA4, RPS12, CASP1, PPRC1, PDCD4, OBP2B, CPPED1, VPS29, S100A14, FOXN4, CLDN14, ITK, UBA7, SLC39A1, CNIH3, CACNA1I, RABGAP1L, MRAS, IFNA16, IL18BP, CFAP43, ANXA1, AIM2, ZNF438, CRPPA, VPREB3, KLHDC10, HTRA1, FZD7, IRF4, TMEM204, FOS, SWSAP1, TMEM167B, BRD3, ISM1, CD8A, CD99, A4GNT, GALNT12, CCN3, FBXW4, EFNA3, CEP41, MYB, HDAC9, CAVIN2, SLC29A1, SMNDC1, DHRS3, CHRNA5, NFKB2, KDM2A, GALC, TMEM209, NCAPG, PSME1, PNOC, PRKN, EPB41L3, CYP17A1, SIRT5, ANG, ABI2, JUN, PRKCSH, DHX34, CD28, TNFRSF25, ZNHIT6, MYBL1, LMCD1, NUMA1, MAS1, PLG, SLC20A1, COCH, DEPP1, RGS18, LEPROTL1, MEST, SQLE, PLD1, GSTT2, SURF4, FAM163B, ICAM4, ATXN7L2, IDS, TCF3, PMEPA1, SMO, RELL1, IFNW1, MTAP, MZB1, FCRLA, CAPN8, RGL3, SASH1, MORC2, IRF5, ICAM1, S100A16, TAAR8, MAP3K4, DISP1, FYB1, ACVR1, CRACDL, DDX31, AGPAT4, TREM1, KLHL3, ATG4D, OSBPL10, BCR, SMIM34, SURF2, DNAJB5, HS3ST1, NT5C2, UBE3B, SULF2, KCNE2, IFNA7, LRAT, GPR19, STXBP5, EFHD2, SPC24, ETV7, TAAR1, CXCL12, VCPIP1, FOSB, ANKRD55, POLB, LAMC1, BAIAP2, ANGPTL6, HABP2, KLF4, GIMAP6, FBLN5, PDE7B, APCDD1, TMBIM6, BFSP1, GSTO1, SLC2A12, STAT5A, DPP4, CRIP1, SECTM1, XPC, SMIM11, TOX2, PRR23B, CYFIP2, JMJD1C, SORT1, TMCC2, FAM53B, DCLK2, PLIN2, RAB13, ITM2C, CMKLR1, ALPK1, RAP2A, POLD3, CTLA4, PPTC7, TXK, KBTBD3, CSF1, SH2D1B, IFNLR1, RAPH1, ACAT2, FLVCR2, PCGF6, TSC22D1, DNAH14, IFI44, CARNS1, REELD1, PEA15, AS3MT, AMIGO1, TAF1A, IL18RAP, PSD, OTUD4, MTARC1, PHETA1, TNFSF4, MS4A4A, YWHAH, RASGRF1, HPS6, HKDC1, FOXL2, FGG, MTMR10, PRSS23, CARD18, KIAA1671, HBQ1, ARHGAP10, FAXDC2, CAB39, MXD1, NELL2, MARK1, NOLC1, CXCL10, PARP3, DONSON, LGALS12, ATP5MK, ICAM2, ANAPC7, DAB1, CCDC85C, SLC31A2, C11orf24, DYNC2H1, IFNA17, GSAP, CLC, CHRNB2, TYK2, CNTNAP2, IDO1, SLC12A6, CXCR5, PCED1B, WDR47, NFIX, INPP4B, AHNAK, LAP3, RALGPS2, PTPRM, IFNA6, TBC1D9, MAP9, IFI44L, TRIM8, SMARCA4, SLC16A10, MAST1, KIF3B, MYLIP, SFTPD, RASGRF2, CASP4, SLC22A3, NR1H3, SNX20, GBP5, BTLA, GSTM2, BTN3A3, LRRFIP1, CBR1, ADAM28, IFNA14, MUC1, PRPS1L1, C12orf75, TECTB, VCAN, BORCS7, BBIP1, TPST2, FBLN7, ANKS1B, PYGO2, ATF7IP, ZNF653, SMPD3, POLR1F, TIMM29, CFAP276, GTF3C5, RAD9B, SLC2A6, TCF7L2, IGF2R, GBF1, MBD4, LAMTOR5, MTX1, CKB, DYNC1LI1, LDB2, JCAD, FCRL5, NPM3, PLRG1, IFNA4, GFOD1, P2RY14, TAPBPL, NFKB1, SERPINE2, BAIAP3, KLRF1, NR4A2, FERD3L, PPAN, TMED3, RSPH14, PTPN4, CARM1, ERFE, SLC18B1, RPEL1, CATSPERT, CYB561, MDFIC, CRYBB1, MINAR1, KCTD10, DOCK6, RPGR, NRP2, NRF1, LMNA, KCNJ15, MYMK, DCUN1D5, PRPF38B, VAV2, PROK1, CD55, EML4, CA2, SUSD4, IQGAP2, SP8, SDSL, DPM3, KLRB1, UCP2, DNMT1, MORF4L1, SPDYC, TRPC1, TMEM237, CARD16, LGALS3BP, PLEKHB1, VPS9D1, RIPOR2, ANTXR2, TSPAN16, CD79A, TAAR2, ITSN1, MKLN1, EDNRA, GRIA4, MAPK14, STAT1, DOCK10, EFNA1, TESPA1, TAGAP, ZNF485, DYNC2I2, RIPK2, OXER1, KIAA2012, MS4A6A, CCND2, DUSP3, CD83, GRAMD1C, CHRNB4, SPATS2L, TAF5, C1orf115, WARS1, LDHB, FGF8, SLC15A4, TMEM131L, TPPP3, RGS2, GPR61, IL15RA, ERP29, HAPLN3, SFR1, ZDHHC6, IRAG1, FAM241B, DHRS9, CR2, TSGA13, PNPLA6, CD79B, FCGR1A, MMP3, LYZL2, COPG2, IL10RB, GASK1B, HAX1, ELAVL3, HIPK2, IL12RB2, ANGPTL8, WDFY2, C22orf15, CNIH4, COBLL1, DENND2D, INKA2, RRM2, INPP1, WSCD2, EPRS1, EFHC1, TNFRSF13C, OXNAD1, TSC22D3, BSND, CTSG, TMX4, ATP6V1C1, C12orf76, TRAK1, C4BPA, PSMB10, TMEM50B, FCER2, DERL3, NLRC5, SPARC, GTF3C4, ATP2B1, SLC30A10, TAAR6, PGD, F13A1, TRANK1, RTBDN, ZNF69, REXO4, NUMB, ITGA5, ADGRE5, IL2RB, SLC5A3, OLFM2, IL18R1, UPB1, PIK3R1, CPVL, SYT17, SLC39A8, PRMT9, ENTREP3, ICAM3, CDCA7, SNRPD3, LY6E, DENND4B, EDN1, ZDHHC23, ECSIT, GPN3, ACSBG1, FCGR2B, TMC6, VTI1A, ACTR1A, TBC1D2B, ZMIZ1, BHLHE40, GIMAP5, FAM117B, DYRK1B, SLC44A2, APOL2, EIF3G, PGLYRP1, SEL1L3, SERTAD2, ANXA4, ZBTB7B, GPBAR1, ZNF239, TAAR5, PDLIM1, UBE2L6, GBGT1, CENPU, BANK1, KEAP1, EEIG2, RUBCNL, MMP13, GBP2, MMP10, LAMA5, TTC29, TRAFD1, VSIG10, WNT2B, GGT1, SPRY2, MYL2, AQP10, DZIP3, EPSTI1, PSRC1, PDGFD, PARM1, CXCL9, ANKRD28, ILF3, OMA1, C4orf46, CTSH, OAS1, CAPN2, NCAM1, MS4A1, TEDC1, VAMP1, WDFY1, ZC3HC1, ZNF296, GSTM5, RNGTT, SETBP1, BMPR2, GSTM3, HOOK1, TXNDC5, TCF21, DYSF, SEPTIN11, WDR19, CPA2, SREBF1, TAGLN2, TMEM200A, ADAMTS7, SLC50A1, PLAAT4, PMP22, JCHAIN, SWAP70, NRG1, SMC3, HPS4, NEURL1, TRIM21, SETD4, DCST2, C21orf140, ZDBF2, MTPAP, FLACC1, GLRB, BCL11B, INA, TIPARP, EZR, CREB3L4, SLC22A1, ELOVL3, WIPI1, EFNA4, LRIG1, BCL2, CDKN2D, AXIN2, BATF2, DUSP22, DSTN, STAG1, SMARCB1, ZGLP1, FANCA, CDKN2B, RNF141, TNFRSF13B, FLAD1, NOD2, ZNF32, PITX3, MMP9, HNRNPF, ICOS, ZFHX3, RHOB, GZMH, MCL1, ANXA5, ATP8B2, MACF1, GRIA2, TRAK2, GNAT2, CARF, IDH3A, CBR3, RABAC1, SNX2, FAM222A, CD69, DBR1, IFNA21, LPGAT1, ABCG1, SIGLEC6, UBE2J1, CNTNAP3, TLR5, BLK, TGIF1, PGS1, PHOSPHO1, SCRN1, CRABP1, BTN3A1, UBE2H, DPYD, RAB11FIP5, ICA1L, S100A4, CHKB, EPG5, SLC2A11, ERVFRD-1, PACRG, WDR26, GPR162, MED22, CUX2, DNAJA4, GSDMD, SUFU, AIDA, SH3RF2, RCAN1, NUB1, MAK, SARDH, DBH, LTAP1, CYP1B1, KARS1, DOCK9, CD274, B4GALT4, TMEM71, BZW2, NR3C2, NT5E, TMEM184C, SSMEM1, UPP1, TTC21A, HVCN1, C19orf38, IQCN, ADAR, HIPK1, KCNE1, BROX, IL1RAP, SHC1, MAP4K1, ARPC3, TBPL1, RSBN1, CYTH1, F12, VAMP5, RASSF4, ALDH1A1, GSTM1, RPL6, STN1, EBF1, ARK2C, GNAI3, SUSD3, STRIP1, SERPING1, HYKK, TBC1D31, TMEM106B, ASGR2, CNNM2, IRF8, SLC10A7, OBSCN, DZIP1L, TMEM43, S1PR5, ATXN2, AASDHPPT, FGA, CD46, CLIC6, GRB10, SNX13, CRYZL1, CCDC97, MYBPHL, DUSP10, PDGFC, MIA3, OPRL1, TNFRSF14, GPR65, PNLDC1, RTP5, SLK, SLC35D1, TMEM72, STAT4, COL19A1, HIVEP1, IPCEF1, NAA25, VPS37C, MXI1, GSTO2, EMP1, DDI1, UBE2A, CTSA, MEF2C, RGS9, TAF13, COL17A1, RGL4, TUBA1A, TMEM170B, CFH, C1QB, AGR3, GFUS, PPP4R1, LHFPL7, WSB2, DNM2, LDLR, APBA2, GUCD1, CFAP45, KCNH8, PIK3CB, ADRB2, VIM, AGK, EHD1, ZNF70, GCNT2, TCP1, KANK2, SRRD, FNDC7, NOL7, SMKR1, ZG16B, ANXA2, MAP7, ADAMTS13, DPYSL2, MTSS1, GRINA, ALOX5, FNDC1, RET, NSMAF, SH3PXD2A, GGT5, WHRN, ZNF683, FAR2, SYNE2, CDKN2A, HHIPL2, TMEM51, RSPH3, ALX3, GADD45B, ELOVL2, WTAP, CACNA1E, TMEM61, STX7, ALS2, RPL7A, MED25, WWP1, MOB2, USP24, CCDC191, LAG3, BPI, LDLRAP1, TSPAN18, SAMD9L, ECT2, SFXN2, ADORA2A, NME9, KCNMA1, SH3BGRL2, ABLIM1, PPP1CC, AGR2, PDZD7, CYP2S1, ZNF22, S100A3, NPY4R, CEP70, CCDC50, RASAL1, PARP9, CHRNA3, GBP1, PPM1F, CLDN18, HRK, SRC, RFX2, MCOLN3, ALDH8A1, MPP4, STRIP2, TNFRSF17, PLPPR2, IFNA10, TM9SF4, FAM216A, ZEB2, RITA1, FOXL2NB, PRSS33, TCF4, ANKMY2, TCL1B, TWIST1, MCTP1, IFNAR1, CD6, DCST1, ZCCHC14, LGALS1, SLC7A6, HBM, PACSIN2, DNAL4, CEL, GRPEL2, PRR23C, TRIM46, CUEDC2, ACCS, C4orf51, TMEM144, FGB, FDX2, PDCD1LG2, KPNB1, CPA4, LPCAT2, MMD, PSME2, ASPHD2, IFNA5, AHR, SURF6, ITGB8, NHSL2, GABARAPL1, CABIN1, RBBP8, LMTK2, HIPK3, MACC1, SFMBT1, XRN1, AP1M2, GSTM4, RNF144A, PAX5, KCNIP2, POLA2, EPS8L3, RASGEF1A, DBN1, COLQ, MRPS22, OAS2, GSN, TP53BP2, SKIC8, ARMH3, BLNK, ZNF337, TIMM10, DUSP18, VNN2, EPHA1, C10orf95, ADAMTSL2, CDK15, NUP210L, TPM3, WBP1L, KRAS, SFXN3, NOL4L, CHCHD10, DNAJC5, PTGS2, TLX1, MFSD1, AHCYL1, OGA, HERPUD1, QKI, GRK3, STKLD1, ARL3, ATP2B4, SELENOS, HLX, CHST15, TMED1, AK5, SRBD1, ELOF1, SGSM1, SPART, SLC8B1, CPA5, CELSR2, GUCY1B1, CD58, PARP14, PDCD11, CYP20A1, IFNE, PRR23A, SHOC2, CHCHD7, LENEP, LEF1, CYB561D1, SOX8, ETFDH, IFNA1, SLC22A2, PHACTR1, EPHX2, REC8, ADAM15, THBS3, ALDH2, STRADB, ZNF439, RHOBTB3, LPA, IREB2, MRPL18, CTSO, PRKCA, SH2B3, EXOC6, RAVER1, MS4A7, PBXIP1, GAS7, GALK1, MMP11, GLB1L2, SPECC1L, S100A10, TOP6BL, SUSD2, TSPAN2, PTPN11, PLPP3, TSPAN33, RCAN3, MAPRE3, FAIM, PLBD2, UBE2Q1, TCTN1, MLKL, SCARF1, TMEM116, CD22, QTRT1, TP53INP2, SARS1, TCP11L2, RRP12, INSIG1, SCAMP3, SYPL2, AKR1C3, PMVK, P2RY11, MAPKAPK5, RMDN3, TDRD10, SMIM13, CALHM2, CACFD1, ACP5, PTPRK, POC5, WDR12, SQOR, MSANTD4, B3GAT1, TMEM205, ARB2A, JUND, ACAD10, APOL3, TUBB6, PSMA5, KLHL14, NPY2R, CCR1, ELAVL2, ESYT3, TNFSF8, RAPGEF2, CALHM1, ZNF827, SPIDR, FAM171A1, WEE1, CTDP1, NBEAL1, KCNN3, LRRC75B, KRTCAP2, CUEDC1, UBASH3A, RAB36, MAL, JAML, KRI1, SHISA5, TMEM11

Column: pgen.1010508.s009.xlsx-Sheet1-Unnamed_2
Genes (1152): ALDH1A1, VCPIP1, RAB13, ZNF70, SLC12A6, CABIN1, PMP22, ELOVL2, CD99, TMEM167B, VSIG10, TAPBPL, ZNF22, IFNA4, ANXA1, UBE2L6, MXD1, SPIDR, ELMOD2, CTSO, KCTD10, MIA3, TXK, DOCK9, LMTK2, CD46, ARL3, MYBPHL, IDH3A, LPGAT1, ECT2, ARHGEF40, DNAL4, TRPC1, MED25, CACFD1, CPVL, CD274, DHRS9, SYPL2, EDNRA, BEST1, LRRFIP1, CKS1B, DNM2, CUX2, PTPRK, VPS9D1, VPREB3, DONSON, STRIP1, NOLC1, KCNJ15, POLB, MCL1, RTBDN, EPHA1, RNF141, NEURL1, ADTRP, TRIM46, RRP12, SNX13, FLVCR2, IFNA17, SH2B3, FCER2, MYL2, ZNF117, CUEDC2, IFT38, SWAP70, IL12RB2, TSPAN16, MACC1, MRPS6, CAB39, TMEM205, CNTNAP3, ATG4D, POC5, ATXN7L2, SHE, FAM53B, TMEM116, STXBP3, CLDN14, SPC24, CCR1, SLC18B1, FCRLA, GLB1L2, SLC15A4, ICAM1, SMKR1, CMKLR1, HAX1, NPM3, GSTM1, BROX, BCL11B, ACTR1A, KLF4, CD6, MAP3K4, EXOC6, GRK3, GPN3, PRSS33, BLNK, ANXA2, NAA25, KIF3B, FBXW4, IFNA5, DAB1, GSTM4, CLIC6, CALHM1, SLC22A3, RAVER1, PNPLA6, HRK, PRR23C, NFIX, TLR5, OGA, FLAD1, ABCG1, BZW2, GRIA2, CTDP1, CRACDL, LAG3, GPR162, FBLN7, LDB1, WDR47, CCDC50, TBC1D9, BORCS7, LY6E, RAB11A, ILF3, MAP9, CDKN2B, TOP6BL, OPRL1, CHKB, TBC1D7, HBQ1, APBA2, JCAD, DPP4, GGT5, C4BPA, LEPROTL1, BFSP1, ITSN1, CCND2, CATSPERT, SLC22A2, PARP14, SMIM13, IDS, IRF5, TMED3, KCNMA1, CLC, IFNA6, SFTPD, SH3BGRL2, MACF1, SLC35D1, NRF1, C12orf75, AGPAT4, VPS29, MAPKAPK5, SLC39A8, CD22, ZNF653, DHRS3, ACAT2, BCL2, IL18RAP, RALGPS2, CYTH1, ABLIM1, GBF1, TP53INP2, BCR, MTX1, KRAS, IFI44L, GALK1, ANGPTL6, ADAMTSL2, BRAP, FOXN4, FAM241B, LYZL2, ADAMTS7, GCNT2, ETFDH, KCNE1, LDLR, DZIP3, MMP10, IRF4, ACSBG1, ZCCHC14, SP8, KANK2, AHCYL1, STN1, FDX2, PPTC7, NR1H3, LENEP, GTF3C4, MAL, CEL, JUND, PNOC, ANXA5, PSME1, PLEKHB1, CYP1B1, AS3MT, MSRB2, C1orf115, SFMBT1, STAT1, ARB2A, RGS18, SLC39A1, DISP1, RASSF5, IPCEF1, GASK1B, AIM2, MARK1, ERFE, INSIG1, TIMM29, CFAP276, IL15RA, PRPS1L1, KDM2A, STAG1, FOS, ZNF69, LDB2, FNDC7, ITM2C, CCDC97, COL19A1, IRF8, ZEB2, RIPK2, TSPAN2, TXNDC5, MYB, PRPF38B, PHOSPHO1, ANXA4, SDSL, ISM1, TBC1D2B, IL2RB, WDR19, SAMD9L, PSMB3, ICOS, DZIP1L, EZR, HHIPL2, KLRB1, GRAMD1C, ADAM28, CXCL10, RGL3, CHRNA5, GAS7, LDLRAP1, ZBTB7B, PRR23B, SUSD3, DYRK1B, SPATS2L, ATP8B2, XRN1, BPI, TMEM131L, NPY4R, MED22, CACNA1I, AHR, WDR26, MOB2, HIPK1, WARS1, PPRC1, TUBA1A, ITK, CACNA1E, TCL1A, RUBCNL, GFOD1, MMD, SFXN3, TRIM8, OBSCN, TSC22D1, CALHM3, INPP4B, TDRD10, FAM171A1, TBC1D31, UBE3B, KLF6, GUCD1, TSPAN33, HDAC9, PGD, MCTP1, FGG, RBBP8, CYP17A1, BSND, TM9SF4, CNTNAP2, LHFPL7, RMDN3, IFNAR1, GSTO1, CD55, MPP4, PARP3, CREB3L4, RAB20, CXCR5, NME9, GBP1, IRAG1, FGF8, RBM47, TCP1, TNFRSF25, UCP2, A4GNT, ELAPOR1, VTI1A, VAMP1, LRAT, CHRNB4, AKR1C3, BAIAP2, SUFU, RAPGEF2, RHOB, LMNA, DPYSL2, NOL4L, C4orf46, CPA4, MMP3, SPRY2, ATP5PO, ITGA5, FCGR1A, BTLA, SFXN2, EPRS1, TSC22D3, UBE2Q1, ICAM2, GSDMD, RPL7A, FOXL2NB, TCP11L2, RPL6, GABARAPL1, SUSD2, TTC21A, HYKK, CPSF7, LGALS3BP, CCDC85C, ZNF827, WDFY2, MS4A6A, SORT1, TMEM11, THBS3, PCED1B, ELAVL2, CTNNA1, MRPL18, SKIC8, CLDN18, ICA1L, UBAP2L, TMBIM6, ZG16B, SURF6, NUAK1, SOD2, CRYBB1, GALC, CHRNB2, SRBD1, SFR1, P2RY14, TMEM237, CPPED1, CFAP45, HTRA1, SMC3, PLG, GBP5, PRMT9, PPM1F, TRAK2, STAT5A, MSL2, RSPH14, SHISA5, IL11RA, FNDC1, KIAA1671, CRYBA4, OTOF, TSPAN13, JAML, MAS1, CHAF1B, POLD3, CASP1, S1PR5, FAM163B, TSGA13, ALS2, EDC4, PLIN2, PLAAT4, GIMAP5, PITX3, TRAFD1, EPHX2, ATP5MK, TMEM71, PRAG1, MYLIP, FAXDC2, CPA2, IFNA1, FCGR2B, STAT4, ALDH8A1, RASGEF1A, CELSR2, PPAN, PLCG1, FAM216A, FERD3L, TBPL1, ANKMY2, SLC29A1, YWHAQ, KCNH8, TCL1B, OAS2, BTN3A1, C10orf95, ADRB2, APOL2, NOD2, AIDA, ALOX5, REC8, HECTD4, MRAS, SIRPG, RPGR, COL17A1, BTN3A3, RCAN3, PRKCSH, SUSD4, CTSG, CASP4, GBGT1, DOCK10, SLC5A3, HNRNPF, TSPAN18, RHOBTB3, TAAR6, RASSF4, SLC10A7, DCST1, PRSS23, ASGR2, INO80D, NRG1, MBD4, ZDHHC23, EDN1, SNX2, NUP210L, KCNIP2, ACVR1, OSBPL10, RELL1, RGS2, VPS37C, ZNF485, MDFIC, AHNAK, ZNF239, FUZ, STX7, AXIN2, CTSH, ADAMTS13, EHD1, TWIST1, ANKS1B, SLC20A1, INA, ICAM4, SLC2A12, CFH, ZDBF2, ECSIT, CPA5, PTPRM, SH2D1B, BHLHE40, DERL3, PSRC1, GPR61, HERPUD1, OMA1, FBLN5, SMNDC1, SPARC, RNGTT, HPS6, GRB10, NFKB1, FRMPD3, CHCHD10, TAAR5, RAD9B, GUCY1A1, SYNE2, SERPINE2, MKLN1, MYBL1, PGS1, ARPC3, SMARCA4, DCST2, CXCL9, EML4, TLX1, DUSP22, WNT2B, DSTN, CSF1, CNIH3, SQLE, OAS1, ANGPTL8, SH2D7, RPEL1, P2RY11, S100A16, PRKN, UBE2A, ACP5, RASAL1, SURF4, CAPN2, TEDC1, COBLL1, UBE2H, TMEM50B, KARS1, PHACTR1, RGS9, CXCL12, KRT86, ZNF438, SSMEM1, FAR2, OXNAD1, PDGFD, TGIF1, ERVFRD-1, IL10RB, SMPD3, GSAP, PCGF6, CNIH4, SLC50A1, FAIM, ANG, RPS12, MORC2, AK5, GALNT12, TECTB, CDKN2D, RASGRF2, C4orf51, CTSA, LSM6, F12, SPDYC, SLC30A10, FYB1, COPG2, SELENOS, TMEM144, TMEM184C, SLC22A1, IFNA7, PDZD7, TREM1, ELOVL3, CAPN8, TCTN1, RSBN1, SOX8, PBXIP1, MEST, TMX4, HPS4, IDO1, ALDH2, GADD45B, VNN2, KLHDC10, SETD4, SMIM11, UBASH3A, PDGFC, DUSP3, PIK3R1, ALPK1, BATF2, SLC44A2, SUMO1, RIPOR2, NUB1, LPA, TNFRSF13B, ZNF337, PNLDC1, ICAM3, TOX2, GIMAP6, ZNF296, USP24, IFNLR1, PTPN4, CTLA4, DBN1, ADAM15, ESYT3, ZNF32, VCAN, GGT1, CEP70, SARDH, ADORA2A, EPS8L3, MAP4K1, INPP1, MTMR10, PDLIM1, APCDD1, CARD18, VIM, CD8A, KEAP1, QTRT1, WSB2, BLK, CD7, KRI1, PYGO2, FLACC1, RUNX1, RET, PRKCA, SIRT5, DENND2D, SLC8B1, MS4A4A, KCNN3, MMP11, YIPF2, QKI, MS4A7, TMEM170B, SLC22A17, GRIA4, IREB2, ENTREP3, SH3RF2, DENND4B, GPSM2, FZD7, CCDC191, MTPAP, IFI44, CYP2S1, CAVIN2, TCF7L2, TIMM10, TAAR1, IFNA14, ARHGAP10, GPR19, EFNA1, ZNF439, EBF1, MAK, TPM3, MFSD1, PEA15, PARP9, EPG5, GSTT2, ARK2C, TAAR2, SIGLEC6, ZDHHC1, TNFRSF14, PLD1, SCAMP3, SGCE, KPNB1, MMP9, TTC7A, ZNF683, WDFY1, SYT17, TNFRSF17, EFNA3, PROK1, MTAP, VAMP5, CRIP1, NPY2R, RABGAP1L, DDX31, TMEM106B, FBXL15, HABP2, MAPK14, AMPD2, ACCS, TAGLN2, RAB36, COCH, PATJ, PSMA4, AASDHPPT, MRPS22, CENPU, DNAJB5, ALX3, UBA7, OLFM2, BCL11A, ACAD10, FOSB, C11orf24, S100A3, GNAT2, FANCA, FOXL2, RRM2, ELOF1, HIVEP1, PLBD2, SERTAD2, IFNGR2, CARM1, ADGRE1, PDCD1LG2, NT5E, CEBPE, HIPK3, SLC7A6, TAGAP, TRANK1, GPR65, LGALS12, MXI1, IQCN, SCRN1, TMC6, CDK15, GPBAR1, FRAT1, PTPN11, NR4A2, RSPH3, RASGRF1, PSD, CDCA7, OTUD4, NUMA1, SETBP1, DYNC2I2, GSTM5, ANAPC7, COLQ, NHSL2, EFNA4, DUSP10, TUBB6, GNAI3, AGR2, RAPH1, S100A14, AP1M2, JMJD1C, GZMH, HBM, DNAH14, SERPING1, LAMC1, MS4A1, NCAPG, LDHB, WTAP, RFX2, SURF1, MAP3K8, ABI2, TMCC2, CYB561D1, DOCK6, HVCN1, PACRG, LBR, GSN, CA2, CD28, TP53BP2, CARD16, CIB2, ATP2B1, SURF2, DCLK2, STXBP5, DUSP18, TCF4, SMO, TPST2, HLX, NRP2, TESPA1, CD83, CALHM2, ITGB8, S100A10, GRINA, EFHC1, IL1RAP, DYNC2H1, DDI1, FCRL5, YWHAH, DPYD, MYMK, FGA, PPP4R1, DNMT1, SPECC1L, TTC29, ANKRD28, CDKN2A, GSTM3, B3GAT1, BMPR2, MZB1, GSTT1, MINDY1, MAPRE3, SWSAP1, EEIG2, MLKL, CBR3, GFUS, NBEAL1, GBP2, ZC3HC1, OXER1, SRRD, TAF1A, S100A13, LTBP3, SLC2A6, RABAC1, VAV2, GSTO2, IL18R1, POLA2, AMIGO1, DDT, NOP58, GRPEL2, CD79B, HAPLN3, IL6R, UPP1, HKDC1, NR3C2, DCUN1D5, IQGAP2, TNFSF8, IFNA16, MCOLN3, CYFIP2, WSCD2, CRYZL1, SVIL, C1QB, WEE1, CD79A, SNX20, SH3PXD2A, PHETA1, SHOC2, PSME2, IL18BP, ANKRD34C, CHCHD7, EPSTI1, JCHAIN, STRADB, CEP41, RALGDS, PSMA5, CUEDC1, ZGLP1, C19orf38, MSANTD4, TCF21, SPART, ASPHD2, DBH, CR2, CARNS1, S100A4, NSMAF, UBE2J1, CALHM6, TMEM43, ELAVL3, KRTCAP2, RCAN1, EFHD2, PDCD11, WDR12, TRAK1, ARMC8, PLPP3, ANTXR2, INKA2, PPP1CC, PSMB10, TIPARP, IFNA10, LAMTOR5, UPB1, TMEM61, CASP5, SMARCB1, BRD3, DNAJC5, TMEM72, FGB, PLRG1, MAP7, PIGB, TPPP3, ETV7, PDCD4, C21orf140, HS3ST1, IFNW1, SH3GLB1, PMEPA1, C12orf76, ANKRD55, APOL3, ATXN2, LAMA5, SCARF1, NT5C2, DYSF, DEPP1, GLRB, ZDHHC6, SLC31A2, LPCAT2, ATP2B4, TYK2, FAM117B, SULF2, DHX34, CRABP1, SECTM1, IFNE, SLC68A1, RAB3GAP2, NUMB, SREBF1, LAP3, EPB41L3, NFKB2, DYNC1LI1, CYP20A1, ATP6V1C1, AQP10, GSTM2, DDIT4, FAM177B, TMEM200A, PACSIN2, POLR1F, BBIP1, CHST15, SASH1, CD69, F13A1, PIK3CB, MEF2C, TMEM209, DBR1, KLHL3, RNF144A, STKLD1, SLK, MORF4L1, STRIP2, CFAP43, PDE4A, XPC, C22orf15, ARMH3, LRIG1, SQOR, EMP3, KLRF1, LRRC75B, JUN, NLRC5, TRIM21, WHRN, BANK1, SHC1, AGR3, KLHL9, CKB, RGL4, IFNA21, CD58, PRR23A, KBTBD3, IGF2R, HOOK1, CRPPA, DNAJA4, SEL1L3, KAZALD1, TNFSF4, LMCD1, ATF7IP, SNRPD3, PMVK, BAIAP3, PGLYRP1, PTGS2, TCF3, REXO4, WIPI1, B4GALT4, TMEM51, GCM2, TMED1, TAF13, RAB11FIP5, ERP29, CHRNA3, GUCY1B1, ZNHIT6, NELL2, NCAM1, TNFRSF13C, DPM3, MMP13, MUC1, SGSM1, HIPK2, CYB561, MAST1, PAX5, EMP1, KLF14, SLC16A10, ZFHX3, EIF3G, SRC, TMEM204, ZMIZ1, GTF3C5, CASP12, PARM1, TAF5, CARF, SLC2A11, CNNM2, RAP2A, KCNE2, WWP1, FAM222A, LGALS1, OBP2B, PDE7B, CBR1, MTSS1, RITA1, LTAP1, AGK, MINAR1, LEF1, NOL7, TAAR8, KLHL14, ADAR, WBP1L
